Paper: PMC3271090
Gene lists read by software from the paper's tables and supplementary files (Rummagene). Names were converted to human gene symbols, whatever the organism studied; row order is not kept.

Column: 1471-2164-12-603-S4.XLSX-data-Source_wiki_page_title
Caption: candidate biological process annotations with no match in the GOA reference set (Additional File **4**)  Additional file 4Additional data file 4 provides the results of the manual evaluations on the Gene Ontology sample  Click here for file
Genes (110): ADAMTS10, ASAH1, ATP6AP1, ATP8B1, ATRX, BFSP1, BMPR1A, BRD4, CD209, CD248, CDH2, CDHR2, CDK5R1, CHUK, COG4, CREG1, DDX3X, DDX5, DLC1, DLG1, DSN1, EIF2S1, ELP4, FGF21, FOXO3, GADD45B, GFER, GJB1, GPM6B, GPNMB, GPX4, GYPA, H2AX, HAVCR2, HMGA2, HOXD13, ICAM1, ICOS, IQSEC1, IRF1, KCNA4, KCNAB2, KCNB1, KEAP1, KIF22, KIF2C, KRT32, LAMC3, LMTK2, LPAR1, LRRC7, MAP2, MAPK10, MAPK14, MECOM, MEF2C, MMP24, MPLKIP, MRE11, NCDN, NFKBIE, NME4, NR0B1, NRG3, ODF1, OLIG2, OLR1, OR10G3, OR10G8, OR2F1, OR2G3, OR2T27, OR4C12, OR4K15, OR4X1, OR51A7, OR51B6, OR52B6, OR52E6, OR6B2, OR6X1, OR7G3, OR8H1, ORC6, PA2G4, PADI4, PARK7, PLK1, PLPP1, PPP1CB, PPP1R1B, PPP2R3B, PTK2B, PTPRB, RAMP1, RANBP2, RUVBL2, SCRIB, SH3TC2, SOD2, STIM2, SULF1, TFAP2B, TMEM242, TMPRSS2, TRIM32, TSPAN7, UPK1B, USP7, YWHAE

Column: 1471-2164-12-603-S1.XLSX-candidate_do_annotations_txt-Source_wiki_page_title
Caption: Overall, this workflow resulted in 2,983 candidate DO annotations (Additional File **1**)  Additional file 1Additional data file 1 is a spreadsheet providing the candidate Disease Ontology annotations  Click here for file
Genes (1109): ABCA1, ABCA13, ABCA4, ABCB5, ABCB7, ABCC6, ABCC8, ABCC9, ABCD1, ABCD2, ABCD3, ABCD4, ABCG8, ABHD11, ACAA1, ACACB, ACOT11, ACOT7, ACOX1, ACSL4, ACTC1, ACTL7A, ACVR1, ACVRL1, ADAM10, ADAM17, ADAM33, ADAMTS10, ADAMTS13, ADAMTS2, ADAMTS4, ADD2, ADD3, ADH1B, ADH5, ADRM1, AGGF1, AGPAT2, AGXT, AIPL1, AKAP12, AKR1C3, AKT1, AKTIP, ALAD, ALAS2, ALDH16A1, ALDH2, ALOXE3, ALPL, ALX1, AMACR, AMELX, AMELY, AMFR, ANK3, ANKH, ANKRD23, ANTXR1, AOC3, AP1B1, AP3M1, APBA1, APBA2, APBA3, APBB1, APBB3, APLP1, APLP2, APOA2, APOA4, APOC2, APOL1, APPBP2, APPL1, ARHGAP26, ARHGEF12, ARL4D, ARL6, ARVCF, ASAH2B, ASB2, ASPSCR1, ATF7, ATG16L1, ATG4A, ATG4B, ATN1, ATOH1, ATOX1, ATP10A, ATP1A3, ATP6V0A4, ATRN, ATRX, ATXN10, ATXN2, ATXN2L, AXIN2, AZGP1, B3GAT1, B4GALT7, BAZ1B, BBS1, BBS10, BBS12, BBS2, BBS4, BBS5, BBS7, BBS9, BCAM, BCKDHB, BCL10, BCL11A, BCL2, BFSP2, BIRC7, BLCAP, BLMH, BMAL1, BMI1, BMPR1B, BOLL, BPTF, BPY2, BRCA1, BRCA2, BRD4, BST1, BTG2, BUB1, BUB1B, BUD23, BYSL, C1QA, C1QTNF5, C4A, C5AR2, CA11, CA12, CA14, CA5B, CA7, CACNA1F, CACNA1H, CACNA1S, CACNB1, CACNB4, CALCOCO2, CAMKK2, CAPN10, CAPNS1, CARD9, CBFA2T2, CBFB, CCBE1, CCDC28B, CCL2, CCN2, CCN4, CCR2, CCR5, CD151, CD177, CD209, CD274, CD2AP, CD34, CD36, CD38, CD40LG, CD44, CD46, CD47, CD59, CD81, CD99, CDC25A, CDC73, CDCP1, CDH13, CDH2, CDH23, CDH5, CDH6, CDK11B, CDK5R1, CDKL5, CDKN1B, CDX2, CELA3B, CELF1, CENPF, CEP164, CEP290, CFAP68, CGGBP1, CHD3, CHD4, CHEK2, CHI3L1, CHMP2B, CHRNA10, CHRNA4, CHRNA7, CHRNA9, CHRNB2, CHST6, CHUK, CIDEA, CIP2A, CISH, CKMT1B, CLCA2, CLCF1, CLCN1, CLCN4, CLDN11, CLDN16, CLEC16A, CLIC4, CLINT1, CLIP2, CLN3, CLN8, CMA1, CMKLR1, CNBP, CNKSR2, CNTN4, CNTNAP2, COL1A2, COL4A5, COL4A6, COL5A2, COL9A2, COL9A3, COQ8A, COX10, CPAP, CPSF4, CRB1, CRY1, CRYAA, CRYGA, CRYGB, CRYGC, CRYGS, CSRP3, CTLA4, CTPS2, CUBN, CXCL1, CXCR3, CYBB, CYP17A1, CYP1A2, CYP27A1, CYP2C19, CYP2C9, CYP2D6, CYP2E1, CYP2R1, CYP3A4, CYP7B1, D2HGDH, DAB1, DAZ1, DAZAP2, DAZL, DBN1, DCLRE1C, DCTN1, DDOST, DDX20, DDX21, DDX3Y, DFFA, DFFB, DGCR2, DGCR6, DGKG, DHX16, DIAPH2, DISC1, DKK1, DLC1, DLG1, DLGAP5, DMRT1, DNAAF1, DNAAF2, DNAAF4, DNAH11, DNAI1, DNAI2, DNAL1, DNM2, DPF2, DPP10, DPP9, DPYD, DSC3, DTNA, DTNB, DUX4, DVL1, DYM, DYNC2H1, E2F4, ECEL1, EDAR, EDARADD, EGR2, EIF2S1, EIF4H, EIPR1, ELP4, EML1, ENC1, ENPP3, ENPP7, EP300, EPAS1, EPB41, ERAP1, ERBB4, ERCC1, ERCC2, ERCC5, ERV3-1, ESS2, ETV6, EXT1, EYA1, F13B, FABP2, FABP7, FANCA, FANCB, FANCD2, FANCE, FANCI, FBN1, FBXW4, FCER1A, FCER2, FCN3, FCRL3, FERMT3, FGF13, FGF21, FGG, FGL2, FHIT, FHL1, FIGLA, FLI1, FLNB, FLT3, FLT4, FMNL2, FMR1, FOXC2, FOXD3, FOXE1, FOXM1, FOXN1, FOXO1, FOXO3, FOXP3, FRG1, FSCN2, FSTL1, FUS, FUT8, FXYD1, FZD8, FZD9, G6PC1, G6PC3, GAB2, GABBR1, GABRA3, GABRA5, GABRB1, GABRB3, GABRG2, GAD1, GAL3ST1, GALNT17, GATA1, GATA3, GCLC, GCLM, GCSH, GDAP1, GFER, GGT1, GJA4, GJA5, GJB2, GJB3, GJC3, GLB1, GLI1, GLI2, GLI3, GLIPR1, GLO1, GLRA3, GLRX5, GM2A, GNAZ, GNB1L, GNB3, GNLY, GNPDA2, GOLGA1, GOSR2, GP1BA, GP1BB, GP5, GP6, GPER1, GPNMB, GPR119, GPR35, GPR50, GPR55, GPX4, GRHPR, GRIA4, GRID1, GRK4, GSDME, GSTA4, GSTM4, GSTP1, GSTZ1, GTF2H2, GTF2I, GTF2IRD1, GTPBP6, GTSE1, GYPA, GYPB, H6PD, HAMP, HARS1, HAS1, HAS2, HAVCR2, HAX1, HBB, HBD, HDAC1, HEXA, HEXB, HIF1A, HIRA, HK2, HLA-A, HLA-B, HLA-C, HLA-DQB1, HMGA1, HMGA2, HMGB1, HNRNPA2B1, HNRNPH2, HOXA2, HOXB3, HOXB5, HOXB6, HOXB7, HOXB8, HOXB9, HOXD10, HPS4, HPS6, HRAS, HSD11B1, HSD17B10, HSD3B2, HUS1, IARS1, ICA1, ICAM1, ICOS, IFRD1, IFT88, IGFBP4, IGLL1, IKBKB, IKBKG, IL17A, IL17RA, IL18BP, IL1A, IL1B, IL2RA, IL33R, ILF2, ILF3, IMPDH1, INF2, INSL3, IQSEC2, IRAG1, IRF6, IRS1, ITGA11, ITGA2B, ITGAE, ITGB2, ITGB4, ITPR1, JAG1, JPH2, KANK1, KCNA3, KCNA5, KCNB1, KCNC3, KCNE1, KCNE2, KCNE3, KCNH1, KCNH2, KCNJ10, KCNJ15, KCNK18, KCNK2, KCNN2, KCNN3, KCNRG, KCTD15, KDM5C, KEAP1, KIAA0319, KIF1B, KIF5A, KIT, KLK1, KLK10, KLK11, KLK12, KLK13, KLK14, KLK15, KLK4, KLK5, KLK6, KLK7, KLK8, KMT2C, KRAS, KRT81, KRT86, LAMP2, LARGE1, LAT2, LCN2, LDB3, LDHA, LECT2, LGALS2, LGALS3BP, LGALS4, LGI1, LGMN, LHFPL1, LHFPL2, LHFPL6, LIMK1, LITAF, LMBR1, LMNA, LMO1, LMX1B, LPAR6, LPIN1, LRBA, LRG1, LRRC23, LRRC57, LRRK2, LRRTM1, LYN, LZTR1, MAGEA1, MAGEA11, MAGEA12, MAGEA2, MAGEA3, MAGEA4, MAGEA9, MAGED1, MAGED2, MAGED4B, MAN2A1, MAP2K1, MAP2K2, MAP3K5, MAPRE1, MARK2, MATN1, MATN3, MBNL1, MCOLN3, MDC1, ME2, MECOM, MECP2, MED12, MEF2C, MEFV, MEN1, MEOX2, MEP1B, METAP2, MFN2, MGAT2, MID1, MKKS, MKS1, MLH3, MLXIPL, MMADHC, MMP1, MMP10, MMP11, MMP14, MMP15, MMP16, MMP17, MMP19, MMP2, MMP20, MMP21, MMP23B, MMP24, MMP25, MMP26, MMP27, MMP28, MMP3, MMP7, MMP8, MMP9, MPLKIP, MRPL40, MRPS12, MSH2, MSI1, MSR1, MSX1, MT-ND1, MTCH2, MTDH, MTMR14, MTMR2, MUC1, MUC17, MUC6, MUTYH, MYH11, MYH14, MYH7, MYL2, MYL3, MYLK2, MYO7A, MYOC, MYOF, NAE1, NAP1L4, NBPF10, NBPF15, NBPF3, NCDN, NCK1, NDRG2, NECTIN2, NEFL, NEGR1, NEK1, NELFA, NELL1, NELL2, NEU1, NFAT5, NFE2L2, NFE2L3, NFKB2, NFKBIA, NHEJ1, NIPA1, NLRP3, NME4, NME8, NOBOX, NOD2, NOMO1, NOS1, NOTCH2, NOTCH4, NOX1, NPC1, NPHS2, NPM1, NPTX2, NR0B1, NRF1, NRG2, NRG3, NRG4, NRXN3, NSUN5, NTN1, NUDT6, NUP214, NUP98, OCRL, ODF1, ODF2, OFD1, OLIG2, OLR1, OPHN1, ORAI1, OTOF, OTOR, OTX1, P2RX3, P2RY12, P2RY2, P3H4, PA2G4, PABPN1, PACRG, PADI2, PADI4, PAK3, PARK7, PARP1, PAWR, PAX2, PAX3, PAX4, PAX6, PAX7, PAXIP1, PCDH11X, PCM1, PCSK7, PCSK9, PDE11A, PDE4B, PDE6B, PDE6C, PDGFB, PDGFRB, PDX1, PEX1, PEX10, PEX14, PEX16, PEX2, PGRMC1, PHF6, PHF8, PHLDA2, PICALM, PIDD1, PIK3CA, PIK3R1, PIM1, PINK1, PITPNM1, PITX1, PKM, PLAGL2, PLCG1, PLK1, PLOD3, PLXNA2, PMS2, PNKD, PNPLA3, PNPO, POLH, POMT1, PON1, PON2, PON3, POSTN, POU3F4, PPARGC1A, PPEF1, PPM1D, PPOX, PPP1CA, PPP1R14A, PPP1R1B, PPP1R3A, PPP2R2B, PPP3R1, PRCP, PRDM16, PRDM2, PRELP, PRG4, PRKAA2, PRKAG2, PRKCE, PRKCG, PRKCI, PRKCSH, PRKDC, PRNP, PROM1, PRPF31, PRRC2A, PSEN1, PSEN2, PSMC1, PSPH, PTCH1, PTGIS, PTGS2, PTK2, PTPN11, PTPN22, PTPRC, PTPRF, PTPRG, PTPRN, PTPRN2, PTPRZ1, PTX3, QDPR, QKI, RAB7A, RAD17, RAD18, RAD23A, RAD23B, RAD51, RAD51B, RAD51C, RAD54B, RAD9A, RAI2, RALY, RANBP2, RASGRP1, RBBP6, RBBP9, RBP3, RCAN1, RCN2, RECQL4, RFC2, RGCC, RGS13, RGS4, RHEB, RMND5B, RNASEH2A, RNF11, RNF135, ROBO1, ROM1, RP9, RPE65, RPL22, RPL7, RPS26, RPS3, RPS6KA3, RRBP1, RRM1, RSPH4A, RSPH6A, RSPH9, RSU1, RTKN, RUNX1, RUNX1T1, RUNX3, RYR1, S100A10, S100A6, S100A9, S100B, SACK1H, SART1, SART3, SATB2, SCARB1, SCARB2, SCGB3A2, SCN4A, SCN4B, SCN5A, SCN9A, SCP2, SCYL1, SELE, SELENBP1, SEMA3A, SERPINF1, SERPING1, SERPINI1, SETD2, SETX, SFRP2, SGCA, SGCD, SGCG, SGCZ, SGK1, SGO2, SGSH, SH2B1, SIM1, SLC11A1, SLC16A2, SLC17A8, SLC19A2, SLC19A3, SLC1A2, SLC22A12, SLC24A5, SLC26A2, SLC27A2, SLC2A9, SLC34A3, SLC3A1, SLC45A2, SLC67A1, SMN1, SMN2, SMTN, SNAI2, SNRPB, SNRPB2, SNTB1, SNTB2, SOD1, SOD2, SOS1, SOX14, SOX18, SOX2, SOX3, SOX8, SOX9, SPAG1, SPAG6, SPAG8, SPAG9, SPART, SPG11, SPG7, SPINK1, SPN, SPRY2, SPTBN2, SPTLC1, SPTLC2, SRA1, SRD5A2, SRY, SSX1, SSX2, SSX5, STAT3, STAT5A, STC1, STIM2, STK11, STK39, STRADA, STRC, STX11, STX16, STX1A, SUFU, SULF1, SULT4A1, SUZ12, SYN3, SYNGAP1, TACC2, TACSTD2, TAP1, TAP2, TARBP1, TARBP2, TARDBP, TASP1, TBL1X, TCF7L2, TCIRG1, TDP1, TEAD2, TECTA, TFAM, TFAP2A, TFR2, TGFBI, TGIF2, THY1, TIMM8A, TLR8, TLR9, TMC6, TMC8, TMEM123, TMEM18, TMEM242, TMEM59, TMPRSS3, TNFAIP3, TNFRSF10C, TNFRSF13C, TNFRSF18, TNFRSF1A, TNFRSF4, TNFRSF8, TNFSF11, TNNT2, TOLLIP, TOMM40, TP53, TP53I3, TP63, TP73, TPBG, TPH1, TPSAB1, TPSB2, TPSD1, TPSG1, TRG, TRIM21, TRIM29, TRIM32, TRIOBP, TRPC5, TRPC6, TRPM1, TRPM2, TRPM8, TRPV1, TRPV5, TSC1, TSC2, TSPAN31, TSPAN32, TSPAN7, TSR3, TTC8, TULP1, UBE3A, UBE4B, UBR1, UCP2, UCP3, UGDH, UHMK1, UHRF1, UNC13B, UQCRB, USF1, USP9Y, VAX1, VKORC1, VSX1, WASF1, WASHC5, WBP1L, WDR4, WDR62, WDR72, WFS1, WIPF1, WIPI2, WNK1, WNK4, WWC1, XAF1, XAGE1B, XBP1, XIAP, XRCC1, XRCC2, XRCC3, XYLT2, YES1, YWHAH, YWHAQ, ZAP70, ZIC1, ZIC2

Column: 1471-2164-12-603-S3.XLSX-do_eval_sample_txt-Source_wiki_page_title
Caption: DO annotations with no match in the reference set discussed above, we reviewed the 21**3**  Additional file 3Additional data file 3 provides the results of the manual evaluations on the Disease Ontology sample  Click here for file
Genes (101): ABCC9, ADAM10, AGPAT2, AMACR, AP1B1, ARL4D, ATN1, ATP6V0A4, BBS12, BBS7, CD209, CD34, CD36, CD44, CDH13, CELA3B, CFAP68, CLDN16, CNBP, CNKSR2, CNTN4, CXCR3, CYP17A1, DGCR2, DLG1, EP300, ERCC1, FBN1, FHL1, FOXE1, FOXO3, FOXP3, GAD1, GLI2, GLI3, GNAZ, GNB3, GRID1, GYPA, GYPB, HEXA, HMGB1, HNRNPA2B1, HOXD10, KCNA3, KCNE3, MMP14, MMP19, MMP26, NEK1, NFE2L2, NFKB2, NOBOX, NOS1, NOTCH2, NPTX2, NR0B1, NSUN5, OCRL, OLR1, P2RY12, PHF6, PHF8, PIDD1, PIM1, PLAGL2, PPP1CA, PPP1R1B, PRKDC, PTPRC, RAB7A, RAD18, RAD51C, RBP3, RGS13, ROBO1, RUNX3, SART1, SCARB1, SERPINF1, SGCD, SH2B1, SLC16A2, SLC19A2, SLC19A3, SLC22A12, SLC2A9, SRY, STRADA, SUFU, SULF1, SULT4A1, TARDBP, TFAP2A, TFR2, TNFRSF13C, TP53, TRIM32, TRPC6, TSPAN7, WFS1
